Source: Rummagene, which extracts columns of genes from supplementary tables. Genes are given as human symbols even where the study used another organism, and not in the table's order.

Genes (22): ABRAXAS1, APC, ATM, BARD1, BRCA1, BRCA2, BRIP1, CDH1, CHEK2, EPCAM, MLH1, MRE11, MSH2, MSH6, MUTYH, NBN, PALB2, PIK3CA, PMS2, RAD50, RAD51D, STK11
Column: CAM4-13-e6852-s002.xlsx-Supp_Table_5-Unnamed_2

Genes (13): ATM, BRCA1, BRCA2, CDH1, CHEK2, MLH1, MSH2, MSH6, MUTYH, NBN, PALB2, RAD50, TP53
Column: CAM4-13-e6852-s001.xlsx-Supp_Table_6-Unnamed_3

Paper: PMC10905328
